Paper: PMC12796266
Gene lists read by software from the paper's tables and supplementary files (Rummagene). Names were converted to human gene symbols, whatever the organism studied; row order is not kept.

Column: 41598_2025_Article_31548.nxml-Table_1-Formulation_code
Genes (5): ACO1, ACO2, ACSL1, IREB2, SLC4A1
